Source: Rummagene, which extracts columns of genes from supplementary tables. Genes are given as human symbols even where the study used another organism, and not in the table's order.

Genes (524): ABCC3, ABCC5, ABCC6, ABHD2, ABHD3, ACER2, ACIN1, ADAM28, ADAMTS15, AFF4, AGAP9, AK8, AKAP1, AKAP17A, ALPK1, ANKDD1B, ANKFN1, ANKLE2, ANKRD11, ANKRD36C, AP1G2, AP3B1, AP5Z1, APAF1, APOL1, APOL2, APOL6, AREL1, ARFGAP1, ARFGEF1, ARHGAP12, ARHGAP21, ARHGEF16, ARL14, ARMCX5, ARRDC1, ASAP2, ASCC2, ATF4, ATG4B, ATP10B, ATP13A1, ATP13A5, ATP2A3, B3GALT4, B3GALT5, B4GALNT3, B4GALT4, BAIAP2L1, BBC3, BCL9L, BICDL1, BIN3, BRD1, C13orf46, C1orf116, C1orf167, C2CD5, C3orf52, CABLES1, CACFD1, CAMSAP3, CAPN5, CAPN8, CASZ1, CC2D1A, CCDC159, CCHCR1, CCNL2, CCSER1, CDC42BPG, CDH1, CDK5RAP3, CEACAM5, CEP170B, CFAP44, CGN, CHMP1A, CLASRP, CLCN7, CLIP2, CMTM4, CNKSR1, CNNM4, CNOT12, COG7, COL9A2, COQ8B, CSKMT, CSNK1D, CSRNP2, CTDSP1, CTNND1, CXXC1, CYP2C18, CYP2C19, CYP2S1, CYP3A5, CYTH1, DAGLB, DAPK1, DAPK2, DAPK3, DCTN1, DDR1, DDX60, DDX60L, DENND11, DGKD, DHDDS, DIP2A, DISP1, DNAH8, DNM2, DNMBP, DOCK5, DOT1L, DPP9, DTX4, DUOX2, DUOXA2, DVL1, E4F1, EEIG1, EFHD2, EHBP1L1, EME2, ENGASE, ENTPD6, EPB41L1, EPHB6, EPN1, EPS8, ERBB2, ERBB3, ERBIN, ERN2, FA2H, FAAH, FAM174B, FAM193A, FAM20A, FARP2, FBLIM1, FBXL19, FCHSD1, FER1L6, FHIP1B, FHIP2B, FLNB, FMN1, FOXO4, FSIP2, FURIN, FUT2, FZR1, GAK, GALE, GALNT6, GAREM1, GCNT4, GIGYF1, GIPR, GLB1L2, GLDN, GMIP, GOLGB1, GPATCH1, GRAMD4, GRIP2, GSDMB, GTPBP2, H1-4, H2AC12, H3C7, H4C1, HDAC10, HDAC9, HEATR5B, HERC4, HGS, HIP1R, IBTK, IGF2R, IGSF9, IL17RC, IL17RE, INF2, INPP5A, INSL4, INTS1, IQCE, IRF3, IRX5, IST1, ITGA3, ITGB4, ITGB6, ITPKA, ITPR3, ITSN1, JAK2, JOSD1, KANSL1, KAZALD1, KCNK1, KDM4C, KHNYN, KIAA0753, KIFC2, KLF3, KLHDC7A, KMT2B, KMT2C, LAMA3, LAMB3, LAMC2, LARP4B, LDLR, LGALS3BP, LGALS9B, LGALS9C, LGR4, LHFPL2, LIMK2, LIPH, LLGL2, LPAR2, LPCAT4, LPIN2, LSR, LTK, LYPD6B, MACC1, MAFA, MAFG, MAN2B2, MAP7D2, MAPK3, MARK3, MB21D2, MBD1, MBD3, MBD6, MCM3AP, MED15, MED16, MEPCE, MET, MGAT3, MICALL2, MICU1, MIGA2, MIPOL1, MLPH, MON1B, MPDU1, MPP3, MROH1, MROH7, MRTFA, MST1R, MT-ATP8, MT-ND4, MT-ND4L, MT-ND5, MTMR3, MUC1, MUC5AC, MUCL3, MUTYH, MX2, MYBPC1, MYD88, MYO10, MYO18A, MYO5C, MYOM1, MYPN, MYRF, NADSYN1, NAGPA, NAPEPLD, NCAPH2, NCOR1, NFATC2IP, NFKBIB, NHSL3, NIPBL, NOXA1, NPAS1, NPLOC4, NPTN, NR2F6, NR3C2, NT5C, OASL, OGT, OSBPL7, OTUD7B, PACS1, PAN2, PAQR8, PARD3B, PARP4, PCDH1, PCGF3, PCNX3, PCSK7, PDGFA, PDPK1, PGAP6, PHLPP1, PIGQ, PITPNM1, PLA2G2F, PLA2G4F, PLCE1, PLEKHA6, PLPP6, PLXNB2, PM20D1, PNPLA2, PNPLA7, POF1B, PPARD, PPARG, PPFIBP2, PPP1R15B, PRDM16, PRKCD, PRMT2IP, PRP4K, PRR14L, PSAPL1, PSME4, PTPN21, PTPRH, PTPRR, RAB11FIP1, RAB1B, RAB40C, RAB6B, RABL6, RALGAPB, RASEF, RASSF6, RASSF7, RERE, REXO1, RFLNA, RHOT2, RIMS4, RIPK1, RIPK3, RNF103, RNF213, RNF224, RNPC3, RNPEPL1, RSAD2, SACK1E, SBNO2, SCAMP4, SCAP, SCNN1G, SCX, SEMA3B, SETD2, SETD5, SGSM3, SGTA, SH2D4A, SH3BP5L, SH3GLB2, SH3RF2, SH3TC1, SHH, SHROOM1, SHROOM3, SIM2, SIMC1, SIPA1L1, SIRT7, SKIC2, SLC10A5, SLC22A23, SLC26A5, SLC26A9, SLC29A3, SLC2A10, SLC41A2, SLC44A4, SLC45A4, SLC4A11, SLC5A5, SLC7A11, SLC9A1, SLCO4A1, SMCR8, SMG5, SMPDL3A, SNTA1, SP1, SPAG9, SPATA13, SPATS2L, SPG11, SPINK13, SPIRE2, SPPL2B, SQSTM1, SRC, SRRM2, ST14, STAT6, STRN4, STS, STXBP2, SULT1C2, SUN1, SUPT6H, SYCP2, SYNJ2, SYT16, SYTL2, SYTL4, SYTL5, SZT2, TACC2, TANGO6, TAPBP, TBC1D22A, TBC1D3L, TCEANC2, TCF25, TCF7L2, TCIRG1, TEDC1, TEF, TENT5A, TEP1, TJP2, TJP3, TLCD2, TLE4, TLN2, TMEM102, TMEM131, TMEM144, TMEM160, TMEM181, TMEM259, TMEM62, TMEM63A, TMEM63B, TMEM94, TMPRSS7, TMUB1, TNK1, TNK2, TOP3B, TRAK1, TRANK1, TRAPPC14, TRIM25, TRIM31, TRIM41, TRPC4AP, TRPM7, TSC1, TSC2, TSKU, TTC13, UBE4A, UBR2, UGT1A6, UGT1A7, UNC5CL, UPF1, UPF2, USF1, USP25, USP54, UVSSA, VEGFA, VILL, VPS18, VPS39, VRK3, VSIG2, WASHC1, WBP1L, WDR11, WFIKKN1, WIPF2, WSCD2, WWP2, YME1L1, ZBTB43, ZBTB7A, ZDHHC11, ZDHHC11B, ZDHHC14, ZDHHC7, ZFC3H1, ZFPM1, ZMIZ2, ZMYND15, ZMYND8, ZNF100, ZNF266, ZNF292, ZNF384, ZNF440, ZNF524, ZNF579, ZNF587B, ZNF609, ZNF701, ZNF75D, ZNF821, ZNF841, ZSWIM6
Column: cd-22-0824_supplementary_table_s2_suppst2.xlsx-4-GeneName
Caption: This table contains marker genes identified in each cluster of cells  Click here for additional data file

Genes (450): ACAT2, ADAD2, ADH7, ADK, ADPRS, AFG3L2, AHSA1, AIMP2, ALDH4A1, ALDOA, ANAPC15, ANAPC7, ANKRD18B, ANLN, ANXA8, ANXA8L1, APEX2, APRT, AQP3, ARMC10, ARMC6, ASPM, ATAD3A, ATG4D, AUNIP, BARD1, BARX2, BBOX1, BCS1L, BOK, BOP1, BPHL, BRME1, BTBD10, BUB1, BYSL, C1QBP, CA12, CAPN1, CAPNS2, CBR3, CCDC43, CCDC86, CCNA2, CCNB1, CCT2, CCT3, CCT4, CCT5, CCT6A, CCT7, CDC123, CDC20, CDC45, CDC6, CDK1, CENPU, CENPW, CETN2, CIAO1, CIAO2B, CKAP2L, CLPP, CNIH4, COA6, COMMD8, COMT, COMTD1, COPS4, COPS5, COPS6, COQ3, COQ4, CRABP2, CSE1L, CTPS1, DALRD3, DAPL1, DCAF13, DCTN3, DCUN1D5, DDIAS, DDX1, DDX39A, DENR, DEPDC1, DERA, DIMT1, DLGAP5, DNAH9, DPF1, DPM1, DSC3, DTD2, DUSP11, DUSP7, E2F2, EBNA1BP2, EBP, EBPL, EEF1AKMT4, EEF1E1, EI24, EIF2B2, EIF2S1, EIF3I, EIF3J, EIF3K, EIF4EBP1, EIF5A, EMG1, EMP2, ENO1, ENSA, ERCC6L, ERH, ETF1, EXOSC7, EZH2, F12, FABP5, FARSB, FASTK, FASTKD4, FBXW9, FDXR, FKBP3, FNTA, FOXE1, FOXN1, G6PD, GADD45GIP1, GAPDH, GAR1, GATB, GGCT, GGH, GINS2, GINS3, GJB3, GLRX2, GLRX3, GOT2, GPI, GSTA4, GSTP1, GTF2H5, H1-1, H2AZ1, HES2, HIKESHI, HK1, HMGB1, HMGN1, HNRNPA3, HNRNPC, HRAS, HSD17B1, HSD17B10, HSPA4L, HSPBP1, IDH3A, ILF2, IMP3, IRF6, IRX6, ITPA, KARS1, KCNK7, KEL, KIF11, KIF18B, KIF20A, KLC3, KLRG2, KPNA2, KRT5, LAD1, LDHA, LETM1, LGALS7B, LMAN2, LMNB2, LRR1, LSM3, LTB4R2, LY6D, LY6G6F-LY6G6D, LYSMD4, MAGOHB, MAK16, MAPT, MDH2, METAP1, METTL1, MIF, MMAB, MMADHC, MND1, MPHOSPH6, MPLKIP, MRPL12, MRPL13, MRPL17, MRPL20, MRPL21, MRPL22, MRPL23, MRPL28, MRPL35, MRPL36, MRPL4, MRPL44, MRPL47, MRPL51, MRPL58, MRPS14, MRPS15, MRPS17, MRPS18C, MRPS23, MRPS34, MRPS7, MRPS9, MRTO4, MTCH2, MTX1, MYBL2, NAA50, NACA, NAE1, NCAPG, NCAPG2, NDUFAF2, NDUFAF8, NDUFS7, NEFL, NEFM, NHP2, NIFK, NIP7, NIPAL4, NIT2, NME1, NMU, NOP16, NSFL1C, NSG1, NUBP2, NUCLEOLIN, NUDCD2, NUDT15, NUDT5, NUF2, NUP37, NUSAP1, NUTF2, OAT, OCA2, OGFOD1, OTOP2, P2RY1, PA2G4, PAK1IP1, PDAP1, PDZD11, PES1, PFDN2, PGAM5, PGLYRP3, PHB2, PHF5A, PHLDA3, PIAS3, PIGW, PIR, PITHD1, PKM, PKMYT1, PLAAT1, PLP2, POLD2, POLDIP2, POLR2E, POLR3G, POP7, PPA2, PPAN, PPIA, PPP1CA, PPP1R14C, PPP1R7, PPP4C, PRC1, PRDX1, PRPF19, PRPF40A, PRXL2A, PSMA3, PSMA4, PSMA7, PSMB1, PSMB2, PSMB5, PSMB6, PSMB7, PSMC1, PSMC2, PSMC4, PSMC5, PSMD11, PSMD12, PSMD14, PSMD3, PSMD4, PSMD6, PSMD7, PSMD8, PSME3, PSMG1, PSMG2, PTGR1, PTN, PTTG1, PUF60, RAB14, RAD23B, RAD51, RAE1, RALBP1, RAN, RANBP1, RANGAP1, RARS1, RDH16, REEP4, RFC5, RHOV, RIOX2, RMI2, RPL26L1, RPL27, RPL35, RPL4, RPL6, RPP40, RRM2, RRP1, RRP9, RTL8A, RTL8B, RUVBL2, S100A2, SACK1C, SAPCD2, SERBP1, SET, SF3B6, SGO2, SHCBP1, SHMT2, SKIC8, SLC25A10, SLC25A11, SLC34A1, SLC6A11, SLIRP, SMC2, SNRPA1, SNRPB, SNRPF, SNRPG, SPAG5, SPATA19, SPC25, SPPL3, SPRYD4, SPTBN5, SRD5A1, SRM, SRP72, SSBP1, SSNA1, SSRP1, STEAP1B, STOML2, STRAP, SUMO2, SYNCRIP, SYPL1, TALDO1, TAMM41, TARBP2, TCP1, TEX30, TFDP1, THOC3, THOC7, TIMM10, TIMM13, TIMM50, TIMM8A, TK1, TKT, TMEM14A, TMEM183A, TOMM22, TOMM40, TOP6BL, TPI1, TPRKB, TPX2, TRAP1, TRAPPC3, TRIM29, TRIM7, TRPM1, TSFM, TTK, TUBG1, TUFM, TXNDC9, TXNL1, UBAC1, UBE2L3, UCHL3, UMPS, USP14, USP5, UTP11, VBP1, VCP, VDAC2, VPS26A, VPS29, VSIG10L2, VSNL1, VTA1, WASF1, WDR12, WDR18, WDR4, WDR41, WDR77, XRCC6, YARS2, YWHAQ, ZNF706, ZW10, ZWINT
Column: cd-22-0824_supplementary_table_s2_suppst2.xlsx-5-GeneName
Caption: This table contains marker genes identified in each cluster of cells  Click here for additional data file

Genes (49): BTF3, C1orf35, CARS1, CEP83, EIF3E, ENTREP3, FANCM, FBL, FERMT1, FGFR3, GTF2F2, HDGF, HR, IMPA2, KCTD1, KNL1, LARGE2, MAPDA, MCM3, METAP2, MT-CO3, MT-ND6, NAA25, NELFCD, NFX1, NOB1, NOL9, NPM1, PFDN4, PLCH2, POLR1G, PUM3, QTRT1, RCN2, RMDN2, RSL1D1, SLC7A1, SMAD3, SYT8, TMEM138, TOP1MT, TRMT13, TYSND1, UBAP2, WDFY2, WRN, ZFP64, ZNF280C, ZSWIM9
Column: cd-22-0824_supplementary_table_s2_suppst2.xlsx-6-GeneName
Caption: This table contains marker genes identified in each cluster of cells  Click here for additional data file

Genes (409): AANAT, ABCA3, ABCA5, ABHD14A, ABHD15, ACSL1, ACTC1, ADGRG2, ADRB1, AHI1, AK5, ALPK3, AMBP, AMER3, ANK3, ANKH, ANKRD36B, ANKS1B, ANXA7, AOX1, APOH, APPL2, ARFGAP3, ARSA, ARX, ASGR1, ATF3, ATF6, ATP6V0A1, ATP8A2, ATXN2, B4GALT3, BACE1, BAIAP3, BAMBI, BHMT, BTBD17, BTG2, BTG3, C14orf93, C1orf105, C20orf96, CACNA2D1, CALY, CAMK2B, CAMK2N2, CATSPER2, CAVIN4, CBX4, CBX6, CCDC158, CCDC24, CD99L2, CDC42BPB, CDS2, CEP126, CEP164, CERKL, CERS1, CES4A, CFAP70, CFC1, CIMIP2B, CLEC4G, CLHC1, CLU, CMTM8, CNBD2, CNGA3, CNIH2, CNOT7, COG1, COG5, COL22A1, COL2A1, COQ10A, CPSF7, CRY2, CRYGD, CSRNP3, CTF1, CTXN1, CXXC4, CYP4V2, DCAF10, DCAF7, DDHD1, DEPP1, DGKH, DHPS, DHX57, DIP2B, DIRAS2, DISP2, DNAL1, DPH6, DRC12, DSCAML1, DTX3, DUSP18, EFNB3, EIF2AK1, ELAC1, ENPP1, ERC1, ERLN, EYA4, F7, FAM167A, FAM169A, FAM184A, FAM227A, FAM47E, FANCL, FBXL4, FBXW4, FFAR3, FFAR4, FGD1, FGF14, FN3K, FOXA2, FSD1L, FTO, FUBP3, FUZ, GCC2, GDAP1L1, GET1, GHRL, GJB7, GK5, GLDC, GNAO1, GPBAR1, GPHN, GPR108, GPR160, GPR27, GPR42, GPR83, GPRIN1, GRAMD2A, GRIA2, GRIN1, GTF2A1, GUSB, GYG2, HCFC2, HEPACAM2, HIVEP3, HMGB3, HPN, HSP90AA1, HSPA5, HYAL3, ICA1L, ID4, IER2, IFRD2, IFT140, IFT46, IHH, IL1RAP, IL20RA, IQSEC3, IRF2BP2, ISYNA1, ITGA7, JKAMP, JPH3, JPH4, KAT6B, KBTBD6, KCNH2, KCNH6, KCNH8, KCNJ3, KIDINS220, KIF5C, KLC2, KLHL25, KLHL32, LIG4, LMAN2L, LMBRD2, LRATD1, LRBA, LRP11, LRP6, LRRC10B, LRRC14, LRRC42, LRRFIP1, LY6H, MADD, MAFB, MAP2, MAP3K15, MAPK8IP1, MAPRE3, MBD5, MBOAT4, METRN, MIMS2, MINPP1, MOB1B, MPHOSPH9, MT1B, MVB12B, NAA40, NACAD, NAF1, NAP1L2, NAP1L5, NAPB, NAT14, NAV2, NBAS, NBEAL1, NDRG4, NECAB2, NEIL1, NEK1, NEUROD1, NEUROD2, NEXMIF, NFXL1, NFYB, NIPSNAP1, NKX2-2, NOXO1, NPAS3, NPHP4, NPTXR, NRL, NSG2, NUBPL, NYAP1, OGG1, ONECUT2, ORMDL3, OSCP1, OTUB1, OVGP1, P4HTM, PBX1, PBX3, PCBD1, PCBP4, PCNX4, PCSK1, PCSK2, PDE3B, PDE8B, PER2, PFN4, PGAM2, PHF20L1, PJA2, PLPP7, PLPPR2, PNMA2, POFUT2, POLDIP3, POMGNT2, POMT2, POTEI, POU2AF2, PPP1R1A, PPP1R21, PPP1R9A, PPP3CA, PRDM5, PROX1, PRPF39, PRR18, PTPRD, PTPRJ, QDPR, QPRT, RAB9B, RASD1, RBP1, RCE1, REC8, REEP1, REV3L, RFX3, RGL3, RGS17, RHBDL1, RHOB, RIC8B, RIMBP2, RIMS1, RIPPLY3, RNF180, RPRD1A, RPRML, RTL5, RUNDC1, S100A1, SAMD15, SAMD5, SAXO2, SCAND1, SCGN, SCML2, SCN3A, SCN3B, SDCCAG8, SEPSECS, SEPTIN3, SERF1A, SERINC1, SERPINA10, SFT2D3, SGIP1, SH3GL3, SHF, SLAMF9, SLC12A5, SLC16A11, SLC16A12, SLC17A5, SLC22A17, SLC25A14, SLC25A17, SLC26A4, SLC26A7, SLC39A3, SLC4A10, SLC8A1, SLC9B2, SLCO3A1, SMARCA2, SMARCA5, SMIM8, SNAP25, SNAP47, SNTG1, SORD, SPATA24, SRGAP3, SRRM4, SRSF12, SSBP4, STK31, STK32A, STMN2, STMN3, STX1A, STXBP1, STXBP5L, SUSD5, SV2B, SYNC, SYNE4, SYT10, SYT4, TAPT1, TBL1X, TBPL1, TDO2, TEX2, THAP7, TLE2, TMCC2, TMED8, TMEM132C, TMEM158, TMEM169, TMEM198, TMEM270, TMEM61, TMEM65, TMEM74B, TMEM86B, TMIGD1, TNNI3, TP53BP1, TP53I13, TRAPPC4, TTC8, TTLL7, TUBB1, UBE4B, UBR3, UNC80, UNKL, UPF3A, VSTM2L, VTN, VWA5B2, WNK3, WNT9A, WSB1, WWOX, ZBTB18, ZC3H7B, ZDHHC22, ZFP90, ZKSCAN1, ZMYND12, ZNF275, ZNF280D, ZNF566, ZNF585A
Column: cd-22-0824_supplementary_table_s2_suppst2.xlsx-7-GeneName
Caption: This table contains marker genes identified in each cluster of cells  Click here for additional data file

Genes (1320): A2M, A4GALT, ABCB1, ABCD4, ABCE1, ABCG1, ABI3, ABL2, ACACB, ACAP2, ACKR1, ACR, ACTR1A, ACTR1B, ACVRL1, ADAM15, ADAM23, ADAMTS18, ADAMTS6, ADAMTS9, ADAMTSL2, ADAR, ADARB1, ADCY4, ADD1, ADGRF5, ADGRG1, ADGRG6, ADGRL2, ADGRL4, ADM5, ADPRH, ADRM1, AFAP1, AFAP1L1, AFAP1L2, AFF1, AGBL3, AGGF1, AGRN, AHCTF1, AHR, AHRR, AIDA, AKAP8, AKT3, ALDH1A2, ALPL, ANAPC10, ANGEL2, ANGPT2, ANKRD10, ANKRD29, ANKRD40, ANKRD50, ANKRD65, ANO2, ANXA2R, AP4S1, APBB2, APLNR, APOL3, APOLD1, APP, AQP1, AQR, ARAP3, ARF1, ARFRP1, ARGLU1, ARHGAP17, ARHGAP19, ARHGAP23, ARHGAP29, ARHGAP31, ARHGEF12, ARHGEF15, ARHGEF2, ARHGEF3, ARHGEF7, ARID4A, ARID5A, ARL13B, ARL15, ARL2, ARL2BP, ARL4A, ARMC5, ARRB1, ARRDC2, ASAP1, ASB9, ASNSD1, ASRGL1, ASXL1, ATF6B, ATL3, ATN1, ATOH8, ATP11A, ATP11C, ATP2B4, ATRX, ATXN3, AVPR2, B3GALT6, BAALC, BATF2, BCAM, BCAP29, BCAP31, BCL6B, BCLAF1, BDKRB2, BFSP1, BMPR2, BMX, BNIP2, BOD1, BRPF1, BRWD3, BST2, BTBD7, BTN3A3, BTNL9, C12orf43, C12orf76, C14orf119, C18orf54, C1QTNF9, C1QTNF9B, C20orf204, C5orf24, C8orf33, C8orf58, C9orf40, CA4, CA5B, CABP1, CALCOCO2, CALCRL, CAMKK1, CAMSAP2, CAPN11, CAPZA2, CARD6, CARD8, CASKIN2, CASP10, CASP4, CASP8AP2, CAV1, CAV2, CAVIN1, CAVIN2, CBX2, CC2D2B, CCDC121, CCDC150, CCDC50, CCDC69, CCDC85B, CCL14, CCL16, CCL21, CCL23, CCM2L, CCNL1, CCNY, CD200, CD2BP2, CD300LG, CD320, CD34, CD36, CD40, CD59, CD93, CDC26, CDC27, CDC37, CDC42EP3, CDC50A, CDH13, CDH23, CDH24, CDH5, CDK17, CDK2, CDK9, CDKN1A, CEMIP2, CEP112, CEP131, CEP290, CEP68, CERT1, CFAP20, CFAP36, CFAP97, CFI, CFLAR, CHIC2, CHMP5, CHST1, CHST10, CHST7, CHSY1, CHTOP, CHURC1, CIC, CIMAP1D, CIT, CLASP1, CLDN5, CLEC14A, CLEC1A, CLEC3B, CLIC2, CLIC4, CLP1, CLSTN3, CNN3, CNOT2, CNOT8, CNR1, CNTLN, CNTNAP3B, COL15A1, COL4A1, COL4A2, COMMD2, COMMD7, CORT, CPAMD8, CPLX1, CPNE2, CPNE8, CPT1C, CPXM2, CRCP, CREB1, CRIM1, CRIP2, CRK, CRTAC1, CRYBG3, CSF3, CSGALNACT1, CSTF2T, CTHRC1, CTNNAL1, CTTNBP2NL, CUBN, CWC25, CYB5B, CYB5D2, CYB5R3, CYP1B1, CYP26B1, CYYR1, DAD1, DBN1, DCHS1, DDX10, DDX23, DDX39B, DDX3X, DDX3Y, DDX46, DDX5, DDX59, DELE1, DENND5A, DGKE, DHH, DHRS7B, DHX33, DHX58, DIPK1B, DIPK2B, DIS3, DISC1, DLC1, DLL4, DNAAF9, DNAJA1, DNAJB4, DNAJC18, DNAJC8, DNASE1L1, DNM3, DNTTIP2, DOC2B, DOCK1, DOCK4, DOCK6, DPP8, DPY19L1, DPYSL2, DPYSL3, DSTYK, DUSP23, DYNC1I2, DYNC1LI2, DYNC2I1, DYSF, E2F4, EBF3, ECE1, ECSCR, EEF2K, EFCAB13, EFNA1, EFNB2, EGFL7, EGLN2, EHD4, EIF2AK2, EIF2AK4, EIF4G3, EIF5B, ELF2, ELFN1, ELK3, ELK4, ELMO1, ELOC, EMCN, EMSY, ENDOD1, ENG, ENPP2, ENPP4, ENTPD1, ENY2, EOGT, EPAS1, EPB41L4A, EPHA4, EPHB4, EPHX4, ERCC4, ERF, ERG, ERI1, ERICH1, ESAM, ESF1, ESM1, ETS2, EVA1B, EVA1C, EXOC3L1, EXOC3L2, EXOC6, EXOSC9, EZH1, F2RL3, F8, FABP4, FAM107A, FAM110D, FAM114A2, FAM124A, FAM124B, FAM167B, FAM171A1, FAM171B, FAM219A, FAM241A, FAM43A, FAM89A, FAP, FAT4, FBXL7, FBXO11, FBXO4, FCN3, FES, FEZ2, FGD5, FGD6, FGF2, FIGNL2, FILIP1, FJX1, FKBP1A, FKBP9, FLI1, FLII, FLOT1, FLOT2, FLT1, FLT4, FLYWCH1, FLYWCH2, FMNL3, FMR1, FOXO1, FRG1, FRMD4A, FRS3, FRY, FZD4, FZD6, GABBR1, GABPA, GABRD, GALNT18, GARRE1, GAS2L1, GAS6, GASK1B, GATAD2B, GBP1, GBP2, GBP4, GDF3, GFM1, GFOD1, GIGYF2, GIMAP1, GIMAP2, GIMAP4, GIMAP5, GIMAP6, GIMAP7, GIMAP8, GIPC3, GIT1, GJA1, GJA5, GNA14, GNAI2, GNAQ, GNB4, GNG11, GNG5, GOLGA7, GON4L, GPATCH11, GPATCH2L, GPIHBP1, GPM6A, GPR146, GPR4, GPRC5B, GRAMD1A, GRB10, GUK1, HACE1, HAPLN3, HAUS1, HAUS2, HDAC7, HDGFL3, HDX, HECW2, HEG1, HELZ2, HERC2, HERC5, HEY1, HGSNAT, HHEX, HIF3A, HIP1, HIPK3, HLA-B, HLA-E, HLX, HMBOX1, HMCN1, HMCN2, HMGXB3, HNRNPA2B1, HOXA7, HOXB3, HOXB4, HOXB5, HOXD1, HOXD4, HOXD8, HOXD9, HRH1, HSD17B12, HSD3B7, HSP90AB1, HSPA12B, HSPG2, HYAL1, HYAL2, ICAM1, ICAM2, ICAM4, ID1, ID3, IFI16, IFI44, IFI44L, IFIH1, IFIT1, IFIT2, IFIT3, IFIT5, IFITM1, IFITM2, IFITM3, IFNAR1, IFNAR2, IFT43, IFT88, IGF2, IGFBP3, IGFBP4, IGFBP7, IK, IKBIP, IKBKB, IKBKG, IL13RA2, IL15, IL15RA, IL1R1, IL33, IL3RA, IL6ST, IMPA1, INHBB, INMT, INO80, INPP5B, INPP5K, INTS2, IPO11, IPO8, IQCJ-SCHIP1, IQCK, IQGAP1, IQSEC1, IRF1, IRF2, IRF7, IRF9, ISLR2, ISY1, ITGA1, ITGA10, ITGA5, ITGA6, ITGA9, ITIH5, ITM2A, ITM2B, ITPKB, ITPR1, JAM2, JAM3, JCAD, JMJD1C, KANK3, KAT2A, KAT6A, KBTBD2, KCNJ12, KCNMB3, KCNN2, KCNN3, KCTD15, KDR, KIAA1143, KIF17, KIF19, KIF26A, KIN, KL, KLF11, KLF7, KLHL20, KLHL4, KLHL5, KNOP1, KPNA4, KRABD4, KRIT1, KRT222, KRT27, KTN1, KXD1, LAMA5, LATS2, LAYN, LCA5, LCN6, LDB2, LDLRAD3, LEMD3, LEPROT, LHX6, LIFR, LIMCH1, LIMS2, LIX1L, LLGL1, LMBR1, LMBR1L, LMCD1, LMO2, LPAR6, LRCH1, LRRC32, LRRC70, LRRC8C, LSG1, LSM6, LTN1, LUC7L2, LUZP1, LY6E, LZTR1, MACF1, MADCAM1, MAGI1, MAML1, MAP3K11, MAP3K3, MAP3K6, MAP4, MAP4K4, MAPK11, MARCHF2, MCF2L, MCMBP, MCTP1, MCUB, MDFIC, MED1, MED12, MED13L, MED19, MED23, MED28, MED4, MEF2A, MEF2C, MEOX1, MEOX2, MEX3C, MFAP1, MFAP3, MFNG, MGMT, MICA, MIER2, MINDY4, MITD1, MKLN1, MLKL, MLLT10, MLLT6, MMP16, MMRN1, MMRN2, MOB2, MPDZ, MPHOSPH8, MRFAP1L1, MRPL9, MRTFB, MSANTD2, MSH6, MSN, MSX1, MTDH, MTMR9, MTRF1L, MTUS1, MX1, MYBBP1A, MYCN, MYCT1, MYH9, MYLIP, MYNN, MYO9A, MYOF, MYOZ3, MYRIP, N4BP2L2, NAA10, NAA16, NAA38, NACC2, NALF1, NASP, NBDY, NBPF15, NCK1, NCOA1, NCOA3, NCOA7, NDST1, NEDD4, NEK7, NEK9, NES, NEURL1B, NFAT5, NFATC2, NGDN, NHERF2, NHSL2, NKTR, NKX2-3, NMI, NOD1, NOL11, NOL4L, NOL7, NOL8, NOS3, NOSIP, NOSTRIN, NOTCH1, NOTCH4, NOVA2, NOX4, NPDC1, NPR1, NR1H2, NR2C2AP, NR5A2, NRGN, NRM, NRN1, NRP1, NRP2, NSRP1, NSUN4, NSUN6, NTAN1, NUAK1, NUB1, NUDCD1, NUFIP2, NUMB, NUP85, NXN, NXPE3, NXT1, NYNRIN, OAS2, OAZ2, OAZ3, OBI1, OCIAD1, ODF2, OLFM1, OLFML2A, ORAI1, OSBPL5, OSMR, P3H1, PABPC4L, PACS2, PAK2, PALM, PALM2AKAP2, PALMD, PARP14, PARP9, PARVB, PAXBP1, PBX2, PCDH12, PCDH17, PCDH19, PCDHB13, PCF11, PCGF2, PCMTD2, PCTP, PDCL, PDE10A, PDE1C, PDE2A, PDE7B, PDE8A, PDGFB, PDLIM1, PDPR, PDS5B, PDZD4, PEA15, PEAR1, PECAM1, PEF1, PELO, PFDN1, PGM5, PGS1, PHKB, PIAS2, PIBF1, PIEZO1, PIK3C2A, PIK3C2B, PIK3CA, PIK3R3, PINX1, PIP4K2B, PIP5K1C, PITPNB, PITPNC1, PITPNM2, PKD1L1, PKN1, PKN3, PKP4, PLA1A, PLCB1, PLEKHG1, PLEKHO2, PLK2, PLPP1, PLPP3, PLSCR1, PLSCR4, PLVAP, PLXNA2, PLXND1, PML, PNO1, PNP, PNPT1, PODXL, POGLUT1, POLG2, POLK, POLR2G, POLR3GL, PON2, POU6F1, PPFIA3, PPFIBP1, PPIG, PPM1D, PPM1F, PPP1R10, PPP1R13B, PPP1R3D, PPP1R9B, PPP2R3C, PPP2R5E, PPP5C, PPT2, PRAF2, PRCP, PREX2, PRKAR1B, PRKCH, PRKD2, PRMT1, PROS1, PRPF3, PRPF38A, PRPF6, PRPSAP1, PRR29, PRR5L, PRRG1, PRSS23, PRTG, PRX, PRXL2C, PSEN2, PSIP1, PSMA6, PSMB8, PSMB9, PTK2, PTPN11, PTPN12, PTPN14, PTPN5, PTPRB, PTPRG, PTPRM, PURB, PYURF, QTRT2, RAB11FIP5, RAB13, RAB21, RAB29, RAD21, RAD51B, RAD52, RAI14, RALB, RALGDS, RALY, RAMP2, RAMP3, RAPGEF1, RAPGEF2, RAPGEF3, RAPGEF4, RAPGEF5, RASA1, RASA4, RASA4B, RASGRF2, RASGRP3, RASIP1, RASL10A, RASSF9, RBM17, RBM22, RBM43, RBM44, RBMS2, RBP5, RCAN1, RCBTB1, RCN1, RDX, RECQL, RELA, RFC3, RFLNB, RFTN1, RGCC, RGL2, RGS3, RHOJ, RIGI, RILPL1, RIMKLB, RIOK1, RIPOR1, RLIM, RND1, RNF115, RNF122, RNF138, RNF38, ROBO1, ROBO3, ROBO4, ROM1, ROPN1L, RPGR, RPS6KA2, RPS6KA3, RSF1, RSU1, RTF1, RTN4RL1, RUFY2, RUMY1, RUMY2, RUNDC3B, RXFP1, RYR3, S100A13, S1PR1, SAMD9L, SCAMP3, SCARB1, SCARF1, SCFD2, SCHIP1, SCML1, SCN1B, SDC3, SDE2, SEC14L1, SECISBP2, SELE, SELENOF, SELENON, SELENOW, SELP, SEMA3F, SEMA3G, SEMA4C, SEMA6A, SEMA6B, SEMA6C, SENP7, SEPTIN10, SERINC3, SERPINE1, SERPINH1, SERTAD1, SF3B1, SH2D3C, SH3BP5, SH3GLB1, SHANK3, SHC1, SHE, SHISA5, SHROOM4, SIN3A, SIN3B, SKAP2, SKI, SKIDA1, SLC10A6, SLC12A4, SLC14A1, SLC16A14, SLC25A25, SLC25A28, SLC25A32, SLC27A3, SLC2A3, SLC30A7, SLC35G2, SLC39A1, SLC39A10, SLC3A2, SLC41A3, SLC48A1, SLC4A1AP, SLCO2A1, SLFN11, SLFN12, SLFN5, SMAD1, SMAD6, SMAD7, SMAD9, SMC3, SMG1, SMIM10, SMIM29, SMNDC1, SMU1, SMURF2, SNAI1, SNAP23, SNAPIN, SNED1, SNRK, SNRNP40, SNRNP48, SNTB2, SNTG2, SNU13, SNW1, SNX1, SNX25, SNX3, SOCS2, SOCS3, SOCS4, SOCS5, SOS1, SOX13, SOX17, SOX18, SOX7, SOX8, SP2, SPAAR, SPARC, SPARCL1, SPAST, SPEN, SPG7, SPHK1, SPIN2B, SPNS1, SPOP, SPRY1, SPRY3, SPRY4, SPTBN1, SPTLC2, SREK1, SRFBP1, SRGAP2B, SRGAP2C, SRSF10, SRSF11, SRSF4, SSH1, ST3GAL2, ST6GALNAC3, STARD13, STARD3, STARD3NL, STARD8, STARD9, STAT3, STAT5A, STAT5B, STC1, STC2, STIM2, STING1, STK25, STK3, STOM, STON1, STOX2, STXBP3, SUFU, SULF1, SULF2, SULT1C4, SUMO1, SWAP70, SYNE1, SYNE2, SYNPO, SYT15, SZRD1, TACC1, TADA2A, TAF1, TAF15, TAF1C, TAMALIN, TANC1, TAOK2, TAP1, TAP2, TASOR, TBC1D15, TBC1D4, TBC1D5, TBCB, TBCD, TBCE, TBKBP1, TBXA2R, TCF15, TCF4, TCF7L1, TCIM, TCN2, TDRD10, TDRP, TEAD2, TEAD4, TECPR2, TEK, TGFBR2, TGM2, THAP1, THAP11, THBD, THOC1, THSD1, THSD7A, TIAL1, TIE1, TIMP3, TINAGL1, TIPE1, TJP1, TLL1, TLNRD1, TM4SF1, TM4SF18, TMBIM4, TMEM109, TMEM121, TMEM135, TMEM140, TMEM150A, TMEM165, TMEM179B, TMEM184B, TMEM204, TMEM218, TMEM223, TMEM255B, TMEM273, TMEM39B, TMEM43, TMEM88, TMTC1, TNFAIP1, TNFRSF10A, TNFRSF10C, TNFRSF10D, TNFRSF4, TNFSF10, TNS2, TOR1A, TOX2, TOX4, TPM3, TPO, TPR, TRA2B, TRAF2, TRAPPC12, TRIB1, TRIM44, TRIM47, TRIM5, TRIM56, TRIO, TRIOBP, TRIR, TSC22D1, TSHZ1, TSLIG3A, TSNAX, TSPAN14, TSPAN18, TSPAN4, TSPAN7, TSPAN9, TSR2, TTC28, TTC5, TTC7B, TTL, TUBGCP3, TUSC2, TUT1, TXNDC12, TXNIP, TYW3, U2SURP, UACA, UBE2D4, UBE2G2, UBE2L6, UBE2Q2, UBL4A, UBN1, UBR1, UBTD1, UBXN1, UCK2, USHBP1, UTP23, UTRN, VAMP3, VAMP5, VEGFC, VGLL4, VIP, VPS35L, VPS4A, VWA1, VWF, WARS1, WASF2, WDR48, WDR82, WIZ, WSCD1, WWC2, WWC3, WWTR1, XAF1, XRN2, YBX3, YES1, YPEL2, ZBTB11, ZBTB14, ZBTB17, ZBTB46, ZBTB8A, ZC3H12C, ZC3H13, ZC3HC1, ZCCHC8, ZDHHC24, ZDHHC8, ZEB1, ZFPM2, ZFTA, ZMIZ1, ZNF134, ZNF160, ZNF211, ZNF22, ZNF251, ZNF30, ZNF304, ZNF343, ZNF347, ZNF354A, ZNF366, ZNF385D, ZNF418, ZNF423, ZNF43, ZNF442, ZNF461, ZNF467, ZNF500, ZNF501, ZNF518B, ZNF521, ZNF563, ZNF605, ZNF611, ZNF676, ZNF677, ZNF689, ZNF71, ZNF736, ZNF790, ZNF792, ZNF799, ZNFX1, ZSCAN18
Column: cd-22-0824_supplementary_table_s2_suppst2.xlsx-8-GeneName
Caption: This table contains marker genes identified in each cluster of cells  Click here for additional data file

Genes (17): ATP6V1G1, CCL28, FAM3D, FOXC1, GPS1, HIBADH, LCN2, NDRG2, PDLIM4, PLPP2, SCGB3A1, SLC39A7, SLPI, SORBS2, STUB1, TMEM203, WFDC2
Column: cd-22-0824_supplementary_table_s2_suppst2.xlsx-9-GeneName
Caption: This table contains marker genes identified in each cluster of cells  Click here for additional data file

Genes (128): ABTB3, ACAD9, AKR1B15, ALDH3A1, ALDH3B2, ALDH9A1, ALOX15B, ARL4D, ARPC5L, ARSF, B3GNT4, CALML3, CARD18, CASTOR1, CCL26, CDH16, CERS4, CLCA2, CLDN1, CLTB, CTNNBIP1, CWH43, CYP2F1, DBI, DHRS1, DSC2, DSG1, DSP, DYNLL1, DYNLT3, EFNA3, EIF6, ELOVL4, ERG28, FABP12, FAM43B, FGFBP1, GALR3, GBP6, GJB5, GPR15LG, HIBCH, HMGCS1, HS3ST3A1, HS6ST2, HSPB1, INPP1, IQANK1, KMT5A, KRT13, KRT3, KRT6A, KRT6B, KRT6C, KRTDAP, LANCL3, LGALS7, LRFN2, LTA4H, LYPD3, MAPK13, MAST4, MEAK7, MED8, MPZL2, MTMR10, MUC15, MYH13, NAA20, NAGK, NECTIN1, NHERF1, NKAIN1, OTOP3, PARD6G, PEPD, PERP, PGAM1, PGD, PGLYRP4, PGM2, PITPNM3, PKP1, PLA2G3, PLCD1, PMVK, PYM1, RAB22A, RAB25, RAB38, RABIF, RAET1E, RAET1G, RDH12, REN, RPS6KB2, RRAD, S100A11, SERPINB3, SERPINB4, SERPINB5, SFN, SLC27A4, SLC39A2, SPAG17, SQLE, SUSD4, SYNGR1, TECR, TENT5B, TEX26, THEM5, TIMM8B, TMEM134, TMEM147, TMEM254, TMEM256, TNNT2, TOLLIP, TSPO, TUBA1C, TUBA4A, TUBB2A, TXN, UBE2V2, VPS25, ZNF750, ZNF770
Column: cd-22-0824_supplementary_table_s2_suppst2.xlsx-10-GeneName
Caption: This table contains marker genes identified in each cluster of cells  Click here for additional data file

Genes (432): A2ML1, ABHD5, ABLIM1, ABLIM3, ABTB2, ACAA1, ACOX1, ACP7, ACTG1, ADCY9, ADGRF1, ADIPOR2, ADIRF, AFDN, AFG2B, AIF1L, ALDH1A3, ALOX12, AMPD3, ANGPTL4, ANKRD37, ANXA11, ANXA9, AP4B1, ARF6, ARHGAP10, ARHGAP27, ARK2N, ARL8B, ARLN, ATG9B, ATOSA, ATP6V1C2, ATP6V1D, ATP6V1E1, AVPI1, B3GNT8, B4GALT1, BAIAP2, BEST1, BLVRB, BLZF1, BMAL2, BNIP3, BZW1, C15orf62, C3orf80, C6orf132, C9orf85, CAMSAP1, CARHSP1, CCDC127, CCL17, CCNC, CCNG2, CDK7, CDKL5, CDKN2AIP, CDYL, CEACAM7, CGNL1, CHAC1, CIMAP2, CLDN17, CNFN, CNST, COXFA4L3, CPA4, CRB3, CRCT1, CRISP3, CRNN, CRYBG1, CRYBG2, CSNK1E, CST6, CTH, CTSV, CYP2E1, CYSRT1, DAPP1, DBP, DCAF12, DEAF1, DENND10, DENND2C, DHRS9, DKK1, DKK4, DNAJC5, DOCK9, DTX2, DUSP14, DUSP5, ECM1, EDN2, EGLN3, EHD3, EHF, EIF4E, EIF4EBP2, ELF3, EMC3, EMP1, EPHA2, EPS8L1, EPS8L2, ERO1A, ESPL1, EXPH5, EYA3, FAM25A, FBXO32, FBXO34, FCHO2, FHIP1A, FLG, FMO2, FRMD8, FTH1, FUT3, FUT6, GABARAPL2, GALNT1, GBA1, GCHFR, GET4, GIPC1, GNA15, GPAT3, GPT2, GRPEL2, GSDMA, GYS2, H1-0, H2AC25, H2AC6, H2AJ, H4C8, HBP1, HECA, HECTD1, HEPHL1, HILPDA, HLCS, HMGA1, HMOX1, HMOX2, HOPX, HS3ST6, HSBP1L1, HSPB8, IL12A, IL18, IL1A, IL1RN, IL36A, IL36G, IL36RN, ILRUN, ITCH, ITPKC, ITPRIPL2, KATNBL1, KAZN, KCNG1, KCTD20, KIFC3, KLHDC8A, KLK10, KLK6, KPNA7, KPRP, KRT16, KRT17, KRT24, KRT78, KRT80, KRTAP3-2, LCE3D, LCE3E, LDAF1, LMO7, LNX1, LPIN1, LRG1, LRRC20, LY6K, LYPD2, LYPLA1, MAB21L4, MACO1, MAFF, MAL, MAP1LC3B, MAP2K1, MAP2K3, MAP3K9, MAPK8, MARCHF5, MARCHF7, MCUR1, METRNL, MGAT1, MIEF2, MMP24OS, MOSPD1, MPRIP, MPZL3, MRPS10, MTERF4, MUC21, MUC22, MUC4, MXD1, MYEOV, MYL12A, MYO6, MYZAP, N4BP1, NABP1, NAPRT, NCCRP1, NCK2, NDFIP2, NDST2, NDUFB11, NIBAN2, NMRK1, NPAS2, NR1D1, NR1D2, NRTN, NT5C2, OXSR1, PABIR2, PABPC1, PADI1, PADI3, PALS1, PANX2, PARD3, PARD6B, PAX9, PCBP1, PCSK5, PDCD6, PDCD6IP, PDLIM5, PDZK1IP1, PEDS1, PELI1, PHACTR2, PHACTR4, PHLDA1, PI4K2A, PITX1, PLEKHM1, PLIN3, POFUT4, POLR1D, PORCN, PPCDC, PPDPF, PPL, PPP1CB, PPP1R3C, PPP4R1, PRDM1, PRMT5, PRSS22, PRSS27, PRSS3, PRSS8, PSG4, PSMC6, PTK6, PTPN3, PUSL1, PWWP2B, PYGL, RAB5IF, RAB7A, RAB9A, RALA, RANBP9, RAP1GDS1, RAP2B, RASAL2, RBM10, RBMS1, RDH13, RELL1, RHCE, RIOK3, RIT1, RMND5A, RNASE7, RND3, RNF141, RNF169, RNF222, RNF223, RNF39, RUSC2, S100A12, S100A9, SACK1A, SACK1D, SAMD9, SAMTOR, SASH1, SCEL, SCNN1B, SDCBP2, SDHA, SEC14L2, SEC24C, SECISBP2L, SERTAD2, SESN2, SFT2D2, SFTA2, SH3BGRL2, SH3GL1, SHB, SLC12A6, SLC20A2, SLC25A23, SLC66A2, SLK, SMC4, SNAP29, SNCG, SNX16, SNX24, SNX8, SNX9, SORT1, SOWAHC, SPAG1, SPINK5, SPINK7, SPINK8, SPINT1, SPIRE1, SPNS2, SPRR1B, SPRR2A, SPRR2B, SPRR2D, SPRR2E, SPRR2F, SPRR3, SPRR5, SPSB3, SREK1IP1, SRPX2, SRSF5, STK24, STK39, STN1, STRADB, STRN, SUSD6, SYNPO2L, TAB2, TAB3, TBL3, TCP11L2, TGFA, TGFB1, TGM3, TICAM1, TINCR, TMBIM1, TMC1, TMEM127, TMEM40, TMOD3, TMPRSS11B, TMPRSS11D, TMPRSS11E, TMPRSS2, TNIP1, TOM1, TOR1AIP2, TP53BP2, TP53INP2, TPD52L2, TPM4, TRIP10, TRPV4, TSPAN6, TTC22, TTC9, TTYH1, TUFT1, UBAP1, UBC, UBE2B, UBE2D1, UBE2D3, UBE2F, UBE2H, UBE2V1, UBL3, UPK2, UPK3B, UPP1, USP6NL, VMP1, VPS37B, VPS4B, VSIG10, WASL, WDR26, YIPF4, YOD1, YPEL3, YTHDC1, ZFYVE1, ZHX1-C8orf76, ZNF365, ZNF426, ZNF431, ZNF555, ZNF655, ZNF714, ZNF92, ZNRF1, ZSWIM4
Column: cd-22-0824_supplementary_table_s2_suppst2.xlsx-11-GeneName
Caption: This table contains marker genes identified in each cluster of cells  Click here for additional data file

Genes (257): ABLIM2, ACER1, ACOX3, ACP3, ADGRF4, AHNAK, AHNAK2, AKNAD1, AMFR, AMMECR1, ANXA1, ANXA2, ARG1, ARG2, ARHGAP40, ARHGEF4, ASPG, ATP11B, ATP13A4, B3GNT5, BDH1, BICDL2, BNIPL, CALML5, CAPN14, CARD14, CAST, CBARP, CCDC9B, CCNYL1, CD24, CDA, CDH26, CDK5R1, CDKN2B, CEACAM1, CERS3, CIPC, CLCA4, CLCN3, CLEC18B, CLIC3, CLIP1, CLVS1, CMAS, CMKLR2, CPTP, CRYAB, CSTA, CSTB, CXCR2, CYP2J2, CYP4F22, DAAM1, DDI2, DESI1, DIO2, DLG1, DMKN, DRC10, DSG3, DUOX1, DUOXA1, DYNAP, ELMO2, ELOVL1, EML3, ENDOU, EPB41L3, EPGN, EPHA1, EPHX3, EREG, EVPL, FAM135A, FAM171A2, FAM219B, FETUB, FNDC4, FRMD4B, FRMD6, FZD10, GGT6, GID8, GJB2, GJB6, GLTP, GNAI3, GNB2, GOLGA6L9, GPR157, GRB7, GRHL1, GRHL3, HCAR2, HCAR3, HERC6, HM13, HPSE, HSBP1, IFFO2, IGF2BP3, IGFL1, IKZF2, INO80C, IPMK, IVL, JUP, KCMF1, KIAA1549L, KIF1C, KIF21A, KLHL2, KLK11, KLK12, KLK13, KLK7, KRT4, LRP10, LRRFIP2, LY6G6C, LYNX1, LYNX1-SLURP2, LYPD5, MAB21L3, MAL2, MALL, MBOAT2, MDFI, MPP7, MREG, MSMO1, MTF1, MTPN, MVK, MYO1H, N4BP3, NBEAL2, NBPF14, NCKAP1, NEBL, NECTIN4, NIPAL1, NIPAL2, NLRX1, NPEPPS, NRBP1, NUAK2, NUCB2, ODF4, ORMDL2, OVOL1, PHLDB3, PI3, PIM1, PKP3, PLAGL1, PLD2, PLEKHA7, PLEKHN1, POLR2J3, PPP1R13L, PPP2R2A, PPP2R2C, RAB10, RAC1, RAET1L, RARG, RASAL1, RBM20, RBM8A, RCOR1, RELCH, RGS20, RHBG, RHCG, RHOD, RLIG1, RMND5B, RNF11, RNF208, RPTN, RTKN2, S100A10, S100A14, S100A16, S100A8, SACK1H, SAMD8, SBSN, SCD, SCRIB, SDC1, SDR16C5, SDR9C7, SERINC5, SERPINB1, SERPINB11, SERPINB13, SERPINB2, SF3B3, SH3TC2, SLC13A4, SLC16A9, SLC61A1, SLC71A2, SLURP1, SLURP2, SMAGP, SMIM5, SNX31, SP6, SPINK6, SPRR1A, SPTBN2, SPTLC1, ST3GAL4, STMP1, SULT2B1, TACSTD2, TCAF2, TEAD3, TGM1, TGM5, TMEM154, TMEM184A, TMEM79, TMIE, TMPRSS11A, TMPRSS11F, TMPRSS13, TP53I3, TPRG1, TRIB3, TRIM16, TRIM6, TRPS1, TUBB6, TVP23B, TWF1, TYRO3, ULK3, UPK1A, UPK3BL1, VARS2, VSIG10L, WNK1, WNT5A, XG, YAP1, YWHAZ, ZBED2, ZDHHC13, ZDHHC21, ZDHHC5, ZNF185, ZSWIM8
Column: cd-22-0824_supplementary_table_s2_suppst2.xlsx-12-GeneName
Caption: This table contains marker genes identified in each cluster of cells  Click here for additional data file

Paper: PMC10236154 (part 5 of 7)
